Paper: PMC7171762
Gene lists read by software from the paper's tables and supplementary files (Rummagene). Names were converted to human gene symbols, whatever the organism studied; row order is not kept.

Column: 12967_2020_Article_2328.nxml--Cytokine
Caption: has the highest coefficient, associated with a Th1 response driven by APC (IL12p70) (Table **5**)  PCA component matrix for changes in cytokines after three DCV injectionsTNFαIFNγIL4TGFβ1IL15IL7IL8
Genes (6): IL5, IL2, IL17A, IL10, IL13, IL6
